Paper: PMC8252845 (part 32 of 57)
Gene lists read by software from the paper's tables and supplementary files (Rummagene). Names were converted to human gene symbols, whatever the organism studied; row order is not kept.

Column: mmc5.xlsx-TotalGO-Unnamed_234
Caption: Multimedia component 5
Genes (274): INPP5D, HMGA2, BRCA1, KIT, SP1, CARD10, THRB, RPTOR, NOS3, SAP30L, CCNL1, CA2, DLL1, VIM, EN2, JARID2, E2F1, SREBF1, PLAUR, FRZB, CASP8AP2, CAV1, VAV3, PROP1, N4BP1, ADAR, ANXA2, RERE, S100A8, ARID3A, KSR1, PIK3CG, MGMT, PIM1, SPRY4, UBQLN1, CCL5, SHC1, MECOM, DMAC2L, GRB2, SRF, RORC, CTNNB1, IRAK1, PRKCD, PPARA, PDGFC, ITCH, HDAC6, SETD2, BMP2, SLC1A2, HRAS, PRKCE, CARM1, FSCN1, TIA1, XRCC5, CDKN2A, PBX1, CRTC1, POSTN, PTX3, CACNA1C, CD40, LOXL2, TERT, ANG, PALS1, SIVA1, TOPORS, PTK2B, RET, PIK3R1, FOXE1, CCN2, DYRK1A, GNA13, PSAP, PTEN, BTG2, OXTR, GDF5, GATA3, TLR4, CDKN2C, INSIG1, BDNF, CCN1, MAP2K1, ETS1, CHEK1, TGFBR1, IL13, FGF2, SPRY2, YBX1, TPM1, SOD1, TBK1, WNK1, BMPR1B, EIF3J, PRDX3, RDX, FGF7, TLE4, SHANK2, MEIS1, HDAC2, FOXC1, CBL, CHD9, MYO1D, PALD1, BCAR1, TIMP3, GIT1, CXCR2, ATF4, SERPINH1, SYNCRIP, NOTCH1, CCDC88A, CACNB3, SMARCA4, PDCD4, LPL, HMGB2, BCL6, RBL2, PATZ1, SPRED2, MMP14, ADAM9, FMR1, PITX1, WWP1, NFAT5, FGFR3, PAM, SLC6A3, RBL1, AQP4, PLK1, CDC42, PRDM1, NEDD4L, HIF1AN, AKT1, NFATC3, SNCA, MAF, ILK, DLC1, VEGFC, MAP2K3, ROCK1, DDIT4, ROS1, TREM2, GSK3B, DNMT3B, PTPRF, CHRM1, CISH, ILF2, NAIP, HMGCR, KDM4A, PCNA, MMP9, TRIM68, MPPED2, ICAM1, IL12A, DNM1L, CPT1A, ZFP42, CHUK, RHOA, EDN1, UBE2C, GSTP1, IRF2, CKB, CLU, NR1I2, VAC14, MAOA, RFX6, IKBKE, MMP7, PRKD1, SKP2, AKT2, FMOD, AXIN2, DAPK1, LGALS9, VEGFA, ERBB4, WNT3A, RAB14, LGR4, CARD11, RTN4, PAK4, METTL3, AR, PRKCZ, DMD, LEF1, PTGER4, CASP3, TTK, RAB13, ATAD2, ATF3, GCSAM, SMAD3, COPS5, HOXD8, HIPK1, NR3C2, SOD3, SH3GL2, CYP19A1, ZAP70, TFAM, PKNOX1, THBS1, ZFYVE9, PTP4A1, EIF3A, LRIG1, BIRC5, STC2, TRIM24, PROX1, VAMP2, PRKDC, HAS2, INHBB, ARF4, RPS7, TP53INP1, TBXT, IL17A, PPM1K, NPAS3, ELMO2, MYB, CYLD, NRAS, CEBPB, LIMK1, TGFA, IGF2, JAK2, EZH2, RAX, TRIM32, MASTL, PLXNB1, MET, RHEB, BMAL1, FOSL1, FOXO3, CASR, DNMT3A, PAK2

Column: mmc5.xlsx-TotalGO-Unnamed_235
Caption: Multimedia component 5
Genes (288): SIAH1, PRKCB, SMARCD1, JUNB, TRAF3, SNCA, FASTK, ITGB1, IKBKB, NDST1, PSAP, MPL, XRCC5, MAPK8, FZD3, CLOCK, BMI1, STK11, BACE1, SECISBP2, SMAD4, TYMS, MCL1, RHOA, EMP3, BTG2, FAS, NOS3, JAK3, SMAD1, IGF1R, CYLD, CCL20, IMPA1, ANG, FGG, DEK, ADAM12, OLR1, KLF15, CDKN1A, TP63, BRCA1, RAB5B, FGFR2, NCOA1, TERF1, CHEK1, CALCR, TWF1, YBX1, KIT, TNFAIP3, NPAS3, MYC, CTNNB1, CCR6, GNAI3, LGR4, TRAF4, E2F2, SPRY1, METTL3, COX18, EDN1, POR, PHLPP1, DGUOK, CHD9, DAPK3, PCBP1, CARD11, PPARA, CISH, ITGA6, SOCS3, KLF11, SOCS1, DUSP10, SRF, NSD3, FOSL1, ITGB3, SYCP1, TGIF1, KPNA4, NTRK3, ESRRA, LIN7C, CASP8, MAPK9, AMOT, TIA1, MMP14, TNFRSF11A, CAV1, TNK2, DACT3, TGFA, MAP2K3, VEGFC, TCF7, ZIC3, PRKCE, COL3A1, SATB2, DVL1, ADCY6, DNAJB11, E2F1, BCL11A, SMAD7, WEE1, PRKAR1A, PTTG1, ABCC1, SLC31A1, IL6, TERT, POSTN, ELF4, TP53INP1, MEF2D, TTK, MYLIP, HSPA8, PLAUR, MAP2K7, MAP2K1, PAM, SIRPA, YY1, PAK1, PATZ1, PIK3CD, SRC, HDAC9, IRAK1, WASF3, MEN1, RUNX3, RXRA, ERN1, ENG, CREG1, FZD7, FXN, THRB, ZNF28, PBX2, PRKD1, TRAK1, TAF10, LEF1, BRCA2, CCNA2, NFIB, ST3GAL1, MEF2C, DAXX, FADD, ARNT, RAD52, MITF, HUWE1, LEFTY2, TGFBR2, AXIN2, INHBB, TGIF2, SPRY3, MTA1, PER1, TGFBR1, EGF, TF, PDGFB, GNA13, PTK2B, RBBP8, HDGF, CACNB3, ROCK1, SRR, PAK4, HMGB1, UBE2N, RHOC, KDM5B, ANO1, GPD1, IER2, ULK1, CCL5, PDCD10, DPYD, ACVR1, CD226, KSR1, SIRT7, ANXA1, CDK6, MMP9, ZNF513, MCC, CRTC1, MYD88, CARD10, ITPR1, SAP30L, NCAM1, PPARG, RUNX1, RASA1, PTPN14, PIK3CB, CAMK2D, PTPN1, IL11, SOCS6, HDAC2, TNFSF11, IGF1, RAX, ARID3A, LRRFIP1, HK2, ZNF254, DDIT4, PTX3, ACTG1, SIRT6, NR1I2, CYBB, GREM1, CDK2, TLR4, MCM2, LGALS9, INTS6, RELA, TRIM24, PPP2R2A, ATF3, SUFU, THBS1, NR1H4, SMC1A, BAX, ANAPC16, ROBO1, RERE, PPM1A, SETD2, GSK3B, CDK2AP1, APP, CCDC82, NBN, ABCC2, GRIA2, BTRC, ECM1, STIM1, PAX6, DEFB4B, FOXM1, SMAD5, PPARGC1A, S100A9, RAD51, PRKAA1, GATA3, FOXG1, UGT2B17, ACKR3, DNMT3A, TCEAL1, ITGA9, TRIM68, HAS2, KIF23, XPA, DAPK2, GAS1, RARB, HDAC4, YOD1

Column: mmc5.xlsx-TotalGO-Unnamed_236
Caption: Multimedia component 5
Genes (278): BCL2L1, RASSF5, CDK2, CTBP1, IL17RB, NR1H4, BMPR1B, ATG4A, CD8A, REPIN1, COTL1, CHD4, ERCC8, MAP2K7, HDAC9, MAP2K3, CLTC, ABCC1, ELMO2, HSPA8, WEE1, SUZ12, LIMK1, PER1, ILK, CPEB2, RAD50, FGFR3, RAC1, MEF2C, KIF23, CCR6, SPP1, CHUK, PLK1, PPARA, DRD1, EGF, TCEAL1, JUNB, HMGCR, POMC, ABL2, FZD7, MAP3K5, MYLK, GRB10, NCOR1, PAK1, GNA13, SFRP2, LDLR, SPRED1, IFT88, AGPAT2, LOXL2, CUL5, SLC6A3, MSH3, FGA, RASSF1, YES1, PRKAA1, PPARGC1A, SLC2A4, IQGAP1, FURIN, ERBIN, TET1, NBN, PDGFB, PPM1A, SFPQ, ARID2, STAT3, ITGA6, MED13, INTS6, CDC42, SET, TAB2, EIF4G1, PRKG1, DKK1, SCARB1, RAD21, IGF1, PDGFRB, REST, COMMD1, E2F1, CACNB3, HMGB2, FOXP3, ADAM10, POLR1H, COL3A1, MAPK9, MAGI2, MAP3K1, PRKCE, DR1, HOXD8, CD44, PADI2, SP1, FASTK, CLU, E2F5, RCOR1, KLK10, CRTC1, MAP4K4, PAX6, CCNT1, HDAC4, MYBL1, PDCD10, CERS2, CAV1, ZBTB4, TGFA, TGFBR2, HNRNPA1, SLC1A2, TRAF6, CSF1R, CPT1A, ACTG1, IRS2, GDNF, CDKN1C, IGF2, ATF4, FSTL1, PLS1, SMAD1, PPP1CC, STAT5A, RPTOR, MRE11, SMAD2, PITX1, PRDX1, SH3GL2, STAT5B, SIRT6, ERBB3, BRAP, ABCB1, CXCL12, FGFR1, LDHA, RASSF2, FOXO1, JAK3, CREB1, NOD2, MAPK7, PIK3C2A, PTK2B, TBXT, BTRC, AKT1, SOX7, TTF1, ECM1, PDGFC, PRKCZ, NR5A2, NTRK3, IRAK1, KDM2B, PPP2R2A, PGR, CXCL5, TAF10, CASR, MYD88, KREMEN2, TP73, DPYSL2, PTPN11, SIRT7, RAB18, CTNNB1, HK2, CTNNBIP1, GLUL, TFEB, TRAF7, HMGB1, RPS6KA4, PLAUR, RXRA, FOS, IL10, SPRY4, COL5A3, RET, TAB3, PURA, BBC3, BRMS1, MTOR, TGFB2, EPAS1, IKBKB, UBR5, DTL, IRF4, CEBPB, ATG7, STX16, CXCL10, GPNMB, RELA, XRCC5, GDF5, GFRA3, PKN2, RTN4, AR, NFATC2IP, RAB11FIP1, TCL1A, PTPN14, BCL6, CDKN2B, MCC, LCOR, MAP3K14, GCFC2, BCL2, IFNB1, ITGA11, ICOSLG, GATA3, CBLB, PRDX3, DOCK1, IL6, SLC26A3, CDK19, BCL11A, WNT7A, SRR, NR4A2, GRB2, NR4A3, PPARG, CCDC88A, TP63, FKBP1B, TRIM24, PA2G4, SDC4, CYP7B1, ATG5, GREM1, ARNT, HDAC8, CIAPIN1, TERT, VEGFA, AXL, ATM, NR1H3, CAMK2D, HIPK1, SNAI3, CCNF, CCL5, GNAI3, ZNF254, ABL1, DMTF1, ADAR

Column: mmc5.xlsx-TotalGO-Unnamed_237
Caption: Multimedia component 5
Genes (281): EPHA5, SAPCD2, NR4A2, RAB1B, ERBB4, CCNT2, FOXO3, FMR1, NRP2, ACSL4, SIX2, NAIP, SATB2, PSME3, PMEPA1, VLDLR, TRAF3, PTGS2, RAB27A, NPNT, PPARGC1A, CREBZF, CDK6, IL12A, METTL3, MXI1, ERBB3, RASA1, MSH3, CCR1, ICOSLG, ID1, WEE1, MECOM, ERCC2, SPRED2, STAT5A, BMP7, HMGB1, PPIB, STC2, CARD11, ARFIP1, RAD50, MCC, SOCS3, ZEB2, EIF4A2, MGMT, BIRC5, NFIA, CYP7B1, MMP3, CREG1, BCL2, CASP3, DUSP2, SRF, GPM6B, CSF1, BID, TGFBI, RERE, ADAMTS9, TYMS, TRIM24, HDAC6, SLC6A4, COL3A1, PRKCZ, CASP8, PLAU, MAP3K5, CERS2, CDKN1C, PHF14, BMPR2, MEN1, COX18, ILF3, SDC4, SOCS4, RAX, PRDX3, GPD1, BTG2, GSK3B, BTK, STAT3, TICAM2, CASP7, UQCRFS1, CD24, CDK1, ICAM1, BMAL1, MUC1, CDC7, PPM1D, CLTC, PTPRD, ROCK1, FGFRL1, MMP14, RHOA, ADAM10, BCL2L11, ROS1, TRPS1, CEMIP, INPP5F, NLRC5, EDN1, KCNH1, SRC, MAP2K3, SOCS2, SEL1L, PTK2B, PRKCD, NABP1, PRKACB, NR1I2, CAMK2D, SUZ12, CDKN1A, KIT, PROX1, ERN1, MAP3K1, GLUL, IKBKE, IL18, DAPK2, PKD1, DKK1, NR4A3, MAD2L1, FEN1, CXCL5, TXNIP, AMOT, RAB12, CYC1, YAP1, CCN1, IL10, MMP16, PGR, GSTP1, NR1H3, ETS1, JUNB, HNRNPK, TBXA2R, CPT1A, FAS, SFPQ, NF1, ATG7, DKK2, MRPS27, TDG, HNRNPA3, MTA2, APAF1, CXCR4, RBBP8, FLI1, ESR1, LLGL1, ATG9A, FZD7, MDM4, FGFR2, SPDEF, KAT2B, ARF4, PIK3CD, RNF2, STAT6, ATG5, MEF2C, SMAD3, PDCD4, AXIN2, NKD1, CDX2, SMAD4, BTRC, ZAP70, CCNL1, FBN2, FOXC1, SOX2, PAX6, EGFR, TRIM68, FOXO1, YES1, BAMBI, AMFR, MTDH, MCM8, TF, TFAP2A, CYP2J2, ULBP2, DOCK4, JARID2, PRDM1, INSIG1, PTPN2, SET, PRKAA1, FZD5, TRIM8, ACTG1, CAMK2G, ABCC1, PDE4B, PLAG1, PAK1, BCL11A, CREB1, REST, CCND3, BDNF, CRKL, SPAG9, NLK, ABCB9, DOCK3, CHD4, PIAS3, TERT, HMGCR, CXCL2, PTK2, COL1A2, DNMT1, ATF4, EN2, TFEB, HNRNPA1, DR1, UHRF1, DYRK2, DNMT3B, RB1, KCNH2, BMF, LPL, NOTCH1, SIRT7, CHRM1, BCL6, IL6, SRR, TIMP2, TNF, PLS1, IKBKB, HSPG2, CTNNBIP1, XRCC2, BCL2L10, ATF3, ACSL1, CSF1R, CD40, OTUB1, IRAK1, VEGFA, ELF5, TLR3, NOB1, SERPINB9, RELA, PKNOX1, PITX1

Column: mmc5.xlsx-TotalGO-Unnamed_238
Caption: Multimedia component 5
Genes (283): PDCD10, HDAC2, MTTP, CHUK, YES1, IRF5, WNK1, IL13, ERBIN, NET1, HPGD, UBE2N, LEF1, FOSL1, CTNNB1, ELF5, LEFTY1, TCF7, PPARGC1A, CDK6, ADCY6, BRCA1, CA2, PIAS3, KDM5B, CRIM1, ABL1, ARHGAP26, MAP3K7, STAT6, FASN, ZFP42, CPEB4, YWHAZ, TRAF6, XRCC2, MYC, HMGA2, CXCL10, CDK16, TNFAIP3, HK2, PRMT5, MEF2C, FADD, CASP3, TRIM24, PAX6, ETS2, KDM3A, INSIG1, HIF3A, ARNT, PRKCD, NCOR1, PIK3CB, TNFSF11, BCL10, BCAR1, ACTR2, ROCK1, SH3GL2, PLK1, ACTG1, DNMT3A, BCL2L10, SUFU, CTBP1, AKT2, ERBB4, LPL, FOXO3, KLF12, SMURF1, ZNF248, DIRAS3, NABP1, TNF, PAK4, HIVEP2, E2F1, NOS3, MMP9, RAB14, RHEB, RABEP1, P4HB, MAPK8, ATP5F1B, ZAP70, PSAP, IL18, HNF4A, PRDX6, ADRB1, MTOR, IGF1, NDRG2, DOCK3, PDGFA, WT1, NBN, TRAF7, ESR1, TLR4, STK11, HNRNPA1, CCN5, PAM, SSX2IP, HSPA1B, ESRRA, BIRC5, NR2E1, CRTC1, CSF1R, IL17RB, MECOM, ALK, TAF9B, CCL7, NR1H3, PPP1R10, RB1, STAT5A, UHRF1, ZFPM2, HOXD8, RHO, GSTP1, IFT38, RERE, IKBKB, EIF3A, CYP7A1, HECW2, ATM, SMAD1, CDH1, ICOSLG, ITGA6, OXTR, RASGRP1, PLAG1, IL12RB2, SLC2A1, MCM3, ANXA2, ABCA1, HIF1AN, RUNX3, MEPE, IKBKE, FOXG1, ARID4B, MCC, SFPQ, FKBP1B, ACTB, CCND3, IMPDH2, KLF11, RUNX1, KIF26B, TIMP3, MMP16, TGFBR1, RCAN1, BCL6, JUN, BBC3, PIM3, PTPN11, DAPK1, AXL, RASSF2, IFI27, CCNE1, CHRM1, PROS1, FHIT, RAC1, SMAD4, MRE11, FLOT1, KIT, NKX3-1, BAX, RAX, GADD45A, TMED7, TRADD, YOD1, RFX6, SPRED1, FOXQ1, NCOA1, MTA1, MTDH, EYA1, LAMP1, CASP8, HRAS, SNCA, ABL2, PIK3C2B, GREM1, CCR1, ANG, FGFR3, BTRC, TBK1, ITGA5, ITGB3, SRF, ATG7, NFIB, TRIM8, MYLK, MYCBP, HAS2, PIK3CG, PIK3R1, DNMT1, CCN1, FGFR1, FGF7, CCNT1, RAB1A, CAV1, TIAM1, VEGFC, ETS1, EGFR, PTGS2, KLF13, SP1, CDH2, MEF2A, CDC25A, CDK1, SIX2, JAK2, HLA-G, CKB, SAMHD1, EI24, ZNF561, MET, IRF9, SETD2, AKT3, RNASEL, MBNL2, PPM1D, GALNT7, JARID2, GNA13, PTTG1, ITCH, VAV3, EIF4G1, PTK2B, FMR1, ENG, TXNIP, MECP2, NR1I2, CDC7, LIN28A, SEL1L, CDKN2A, CDKN1A, SIRT6, NLN, COMMD1, JPH2, RAD21, CYP2C8, HMGB1, SSRP1, PDGFB, NCAM1

Column: mmc5.xlsx-TotalGO-Unnamed_239
Caption: Multimedia component 5
Genes (277): MGMT, JAK1, PTK2B, OTUD7B, TOPORS, BCL11A, YY1, CREB1, RAN, TERF1, TSPAN14, TIA1, ZNF513, E2F1, RASSF5, PRKD1, VAC14, NODAL, CDX2, DAPK1, RAD50, INPP5D, GDNF, TRIM32, BRCA2, S100B, ADAMTS6, HIPK3, NET1, KCNN4, CNR1, HOMEZ, VEGFC, SNCA, STAT5B, HDAC1, UBQLN1, AIP, MAP3K14, GNAI2, HECW2, ZAP70, AMFR, MRGPRF, XRCC5, IL6, GCFC2, DYRK2, IRF5, NBN, WNK1, TREM2, FADD, BCAR1, FASN, ATF4, RFX6, GALNT7, CDC42, CHUK, CCRL2, PSAP, IL25, FOS, SEMA4D, GLI3, FOXC1, E2F6, EGF, PAK1, PLAU, PLAUR, FGFR1, SDC1, BCL2, CDKN1A, CDKN2A, PRKCD, TIMP3, SIRPA, ACVR1B, ANLN, JARID2, HIPK1, KLK6, TP63, NTF3, PTGS2, ERBB4, NEDD4L, IFNB1, WNT1, AKT2, CREG1, GDF5, GADD45A, CAPRIN1, PLXNB1, SYK, CYP2C19, PIKFYVE, CALCR, HMGB1, RASGRP1, ANO1, TGFBR1, PRMT5, TTF1, SHC1, ENG, PAK4, IKBKB, HMGA2, MAP4K3, IRF2, MAPK7, S1PR1, FYRD1, TCL1A, HNRNPA1, PTP4A3, AGTR1, ABCB1, ARHGEF2, ANK3, ANXA2, WWP1, NRP2, COPS5, CXCL2, PDGFB, CAV1, CRTC1, FZD5, N4BP1, HTR2C, RERE, MYO1D, CACNA1C, REST, KDR, KLF12, CLOCK, MEOX2, HPSE, NOS3, GFRA3, DMAC2L, RHOB, HUWE1, ITCH, CXCL12, INTS6, MALT1, MBNL2, BRCA1, NOD2, MAP2K1, ARHGAP12, XIAP, PPP2R2A, BTRC, BIRC5, MAP2K7, PCBP2, KLF15, RPTOR, RUNX2, MAP3K7, KLF13, RHOC, CDH2, DAB2, ATG9A, MMP14, SIRT7, PPM1D, FOXO1, PRDX3, RUNX3, SPAG9, FGFR2, RNF123, CCNG1, CPT1A, NR1I2, HMGB2, NKX3-1, PBX1, TBXT, FGF7, RET, SYT1, MBNL3, HIF1AN, PTK2, DYRK1A, GATA6, SOX7, CDKN2C, PRKCB, ELF4, CRIM1, MAPK9, TNF, PKN2, NR5A2, HSPA8, PRDM1, MYL9, SMAD4, POLD1, YES1, TLR4, ITGA6, PIK3CB, CDK1, JAK3, CD24, TIAM1, RHO, IGF1R, MYB, KSR1, BMPR1B, ESR1, CCL5, BID, BRD7, CARM1, STC2, MYC, ERCC8, NCOA1, HIF3A, FOXM1, TAF10, RTN4, SPRY1, VEGFA, G3BP2, NTRK3, TP73, CXCR4, FCGR2B, HIF1A, SRC, FASLG, PRKAA1, VLDLR, JMY, BAP1, FMOD, SET, RORC, RGS5, ADAM9, ARF4, NAIP, PTGER4, PDCD10, CYLD, HDAC2, RHOA, ARID2, PIAS3, AKT1, GSK3B, UBE2N, RUNX1, WNT4, DAXX, TNFSF11, MXI1, DNMT3A, HOXA1, EIF4A2

Column: mmc5.xlsx-TotalGO-Unnamed_240
Caption: Multimedia component 5
Genes (275): AGO1, NR4A3, PRKCZ, ERBB4, CASP3, PTPN1, FZD7, CYLD, MCM2, IRF7, ROBO1, BAX, CCN2, SYT1, MAP3K1, FGB, EPHA5, RAB11FIP2, NRAS, SIVA1, MAP2K3, FGFR2, NKX3-1, TNF, STK11, PTP4A1, SEC24D, LZTS1, BMP7, CDK3, RCOR1, RBBP8, FOXO3, KSR1, SMARCA4, ATF4, SREBF1, TCL1A, HDAC2, ARNT, TTK, CYP7B1, DAPK3, YOD1, BRCA1, ZFYVE9, COMMD1, ZNF217, SHC1, MGST2, CCNE2, DNAJC27, AGTR1, TRAF7, RICTOR, NODAL, PLK1, ACVR1B, SPRY3, IRS1, YAP1, MTDH, PHLPP1, TCF7, HAS2, GNAI3, TRIM68, MAP4K4, CAMK2D, RELA, PATZ1, RAB23, RAPGEF2, TP73, FGFR3, RET, PPP1CC, TNFSF13B, MAPK9, ULK1, NEDD4L, SMAD5, ZIC3, FHIT, JUN, TBXA2R, SAP30L, IARS1, TDG, CKAP5, SMAD3, FGFR1, MYD88, NPAT, PRKDC, DPYSL2, SCAI, LCOR, RHOBTB1, POU2F1, PPARGC1A, NLK, LEFTY2, HOMEZ, XRCC5, ANXA1, FAF1, HNRNPD, ZNFX1, ENG, MEIS1, MUC1, PTPN2, GIT1, GCFC2, IRF4, PRMT5, CREB5, PROP1, PIK3C2A, BDNF, XIAP, CPT1A, CCL20, SPRY4, IL6, GRB2, NR1H4, ITGA6, PDCD4, TRAF6, TBC1D14, IKBKE, NFATC3, MAGI2, BSG, RAB1A, S1PR1, RAB18, PAX6, DAXX, ABL2, TCF12, NR1I2, TRIM8, GDNF, KDR, WNT4, ZBTB4, ARHGEF2, SPP1, FOSL1, PADI2, JAK3, NTRK2, BMP2, TAB2, IQGAP1, TRAF4, HSPB2, METTL3, HELLS, IFNGR1, NR1H3, CCN1, CD44, TOPORS, CYP7A1, IGF1, FBN1, RERE, POLR1H, ELMO2, PSME3, CLOCK, CAMK2G, RBL2, PPARA, HMGB2, EGFR, FGF7, NDST1, NFIB, GSTP1, FOXM1, RUNX2, PPM1D, E2F1, EYA1, EZH2, E2F3, CEBPB, HAL, CTBP1, TNFSF12, MAP3K14, PRKAA1, MAPK7, CCDC88A, KIF1B, TBC1D9, FAS, GATA6, BCL10, LEF1, ALK, CKB, TAF9B, FOXO4, OSTF1, VDAC1, SUZ12, MAF, SMAD4, ABCB1, TRADD, PCK1, IFI27, ATP5F1B, RXRA, GABARAPL1, DOCK4, DNMT1, TNFAIP3, SRC, HDAC9, HRAS, TRAK1, MXI1, CDC42, RNF183, IGFBP3, PKN2, ERGIC3, MRE11, IGF1R, NPC1, BMPR2, JAK2, SERPINH1, DLC1, RNF2, HNRNPA1, ZFP36, MTAP, BCL11A, SIX2, PTPRO, SYNCRIP, RARB, YES1, OLR1, NCOR2, CDK1, CDK8, MTOR, NOD2, HDAC6, IRF2, BTK, RAB14, NF1, TOB2, SPRY2, MAPK8, SKI, STAT1, BCL2, CDK6, ERCC8, ATG2B, CLDN10, IFNB1, MEN1, VEGFC

Column: mmc5.xlsx-TotalGO-Unnamed_241
Caption: Multimedia component 5
Genes (271): LGALS9, IL18, NLRC5, TLR7, IGFBP3, SMAD7, BCL2, ELF5, FZD3, CDK3, PGR, HMGA1, MCM2, MXI1, CCND2, POU4F2, PPARG, ITCH, HIF1AN, TAB3, ESR1, IKBKB, CCL7, IQGAP1, EPHA5, SEMA4D, CEBPB, ANLN, SIAH1, HDAC6, TBXA2R, COPS5, PAM, HSPB2, EZH2, ACSL4, TLR3, GPD1, DMD, IL6R, CXCR2, CDK6, PURA, ZBTB11, HIVEP2, STIM1, JAK1, STAT6, BRD7, MAP2K3, MEN1, IFNB1, TGFBR2, TFF1, MAP3K1, ERCC2, CROT, DAB2, FAF1, MGST2, CDK16, BMP2, JUNB, HNRNPA1, MAP4K4, ATG4D, EPHA2, ACKR3, CD226, AGO4, TNKS2, PKD1, LCORL, POR, MEF2C, FYRD1, PTP4A1, CCR6, DHFR, PDGFRB, CDX2, DKK1, ZEB1, HADHB, ZNRF3, RAB1A, TNFRSF11A, RAB18, ANGPTL2, TCF21, MAGEA3, IL6, MCM8, PPP1CC, WNK1, RASAL2, ATR, SMURF1, CYC1, CXCL10, H2AX, KLF11, KIF1B, ANK3, PRKCD, MAGI2, IL13, MECP2, CD274, HDAC2, CRKL, SPRED2, BID, PDGFC, RICTOR, IRAK1, HMGCR, S100B, TGFB2, BAMBI, HAL, MN1, COL1A2, GDNF, RERE, DAPK1, ARID1A, CD44, NKD1, CTNNB1, PLK1, LAMP1, MYC, CLOCK, FURIN, CDKN2A, EYA1, HMGB1, THSD7A, DCUN1D2, MYB, MGMT, BIRC5, MCM3, UCP2, PA2G4, RPS7, CDK1, PRKCH, BMPR2, MATR3, SKI, TRIM24, POU2F1, GNAI3, CACNB3, FAS, NR4A3, NFIA, WT1, RXRA, REL, MAP2K1, RET, RHOA, TP63, BCL2L1, PRKACB, HSPA1B, CD24, CTNNBIP1, NLK, MEOX2, TP53, UBE2A, PIAS3, RAX, ADCY6, EGF, RASGRP1, KDM4A, TCF3, TNFSF11, JUN, CPEB2, USP13, CCN2, SLITRK1, ELMO2, NSD3, BRCA1, VLDLR, ERN1, MXD1, CASR, TWF1, DPYSL2, CDK2, SOCS1, PRKAR1A, ATAD2, TCF7, CREB5, CXCL12, HMGA2, DYRK2, SNCA, NOTCH1, RAD21, FCGR2B, NEDD4L, TAF10, UBR5, ITGA5, IGF1R, NTRK3, TNF, CHEK1, SP7, ETS1, BCL6, NPAS3, DAPK3, STMN1, ERBB4, GLUL, RORC, ETS2, NR1H3, FHIT, GRB10, PPM1A, BASP1, ZAP70, PRMT5, CARM1, PRDX1, HDAC8, VCAN, KIF26B, TNFRSF10B, ITGB1, FGFR2, GRM7, FOXG1, BCL11A, ATG7, REST, CARD10, FKBP1B, SOX6, COMMD1, RAB14, SUFU, DOCK3, FKBP5, PITX1, ATM, RAB27A, FLOT1, IGF2BP1, JAK2, RAB5B, MUC1, FOXM1, CXCR4, TERT, ANG, GDF5, CSF1R, KLF4

Column: mmc5.xlsx-TotalGO-Unnamed_242
Caption: Multimedia component 5
Genes (259): CDKN1A, FURIN, KIF26B, HTR1B, SOD2, PDCD10, PKIA, PCNA, SFPQ, NR4A2, HDAC2, SMAD3, COPS5, CD1C, CPEB2, NPNT, RPS7, RARB, YOD1, COPS8, RHOA, PTK2B, COL3A1, HDAC9, ATF4, FOXM1, PRKACB, GNA13, EZH2, PIK3C2A, PRKD1, GPD1, PDGFC, ANAPC1, TOPORS, FGF2, MARCKS, MAP3K5, EPHA2, CCL5, RORC, PRKCB, HDAC1, PRKCE, MAF, BBC3, BMP1, PROX1, CAV1, RXRA, PIK3CD, JUN, YBX1, BMF, ACSL4, MMP14, TRPS1, DLC1, STMN1, PTPN11, CACNB2, AKT1, SOCS3, SERPINB9, TAB3, BUB1, VDAC1, MMP3, BCL2L1, REST, TRAF7, MAP3K12, CXCL10, TERF1, HMGB1, ZFPM2, MCM3, MTPN, MYCN, CLOCK, BTRC, NTF3, PTPN2, E2F1, OLR1, NR1H4, DOCK1, CD44, MAP2K1, CCR6, CUL5, FAS, SRF, SPRY4, NOB1, TNK2, XRCC5, GATA3, TIAM1, E2F6, DKK1, MAP3K14, CASR, SMAD2, CREB1, FOXO3, ACTB, KPNA4, ERBB3, CTNNB1, HSPA1B, RND3, VEGFA, CPEB1, BAX, BAG1, C1QTNF9, MTA2, BMP7, PTPN1, HNF4G, IRF4, WT1, UBQLN1, LPL, KMT5A, IGF1, USP13, PTEN, RBBP4, BMPR1A, ICAM1, MSH3, PTK2, HNF4A, KLF6, TAF9B, RELA, CCDC88A, INHBB, ILK, NR3C2, SEC24D, JAK3, RBL2, ALK, S100B, LRRFIP1, EIF3J, RFX6, CCN2, EYA1, SERPINH1, RAD21, RPTOR, ARL6IP5, ARNT, BTG2, JAK1, GALNT7, ADAMTS9, CBX4, ZEB1, CCNE1, CASP3, H2AX, PPP1CC, CCL20, TNFAIP3, MECP2, IL10, SREBF1, JAK2, SOCS1, TRIM8, TJP1, MEF2C, LRIG1, ELF4, VIM, VEGFC, KIT, APOA5, FXN, CREBZF, DAXX, SRC, CCND2, FADD, SRCIN1, FBN1, RAB1B, MALT1, TIMP2, JUNB, IGFBP3, NOD2, TNIP2, POMC, SMARCA4, FGFR2, TRIM24, CARM1, RAB23, CRKL, GSTP1, ZIC3, ARID2, DYRK2, BTK, IL12RB2, ROCK1, ITGA6, SOCS4, SNX6, IRAK1, NOS3, TLR4, AGPAT2, ANP32A, ATF3, RUNX1, WNT1, AXL, BNIP3, CTCF, ALPK2, ZFP42, FASLG, AR, BRCA1, KSR1, DAPK1, ADCY6, VCAN, BMP2, PEBP1, TLR3, IQGAP1, MTOR, ATF6, ACSL1, PRKDC, ALDH5A1, SMURF1, HMGA2, MAPK3, TGIF1, HOXA1, SSRP1, MTDH, EN2, MEF2A, TERT, TAF10, PATZ1, ERN1, BCL11A, NKD1

Column: mmc5.xlsx-TotalGO-Unnamed_243
Caption: Multimedia component 5
Genes (267): RAB1A, PPM1A, PTEN, ICOSLG, BRCA1, CDKN2B, CDKN1A, BCL11A, PTPN1, MSC, SMAD1, SFRP2, FOXE1, NOS3, ARPC5, PMEPA1, TNFAIP3, EDN1, BMPR1B, CD151, PLK1, ADAM12, MYADM, AURKB, SNCA, POR, JAK3, LEFTY2, ALCAM, PRMT5, EN2, TAB2, PDGFC, IL17RB, BAX, NFYC, BGLAP, IRF5, ISCU, LRP6, ARNT, SHC1, AXIN2, COL10A1, GREM1, RABEP1, CEMIP, CACNA1C, CDK3, PTPN11, MTA1, CAV1, RCAN1, MYB, HK2, CARHSP1, TERT, TCF12, SNAI3, DAPK2, CRTC1, CCR6, CLOCK, TACC3, FGF8, ANK3, BCL2L1, PIK3CB, CYP7A1, TGFA, PAK1, GNA13, VLDLR, PAX3, NR0B1, TNF, ROBO1, RUNX3, POU2F1, SIRT7, GLI3, FOXN3, ERCC8, ERBB2, REST, RASGRP1, COPS8, MEF2A, TGFBR1, ONECUT2, PRDX6, NR4A2, LHCGR, PIK3R1, CCNA2, BMP1, MYO10, IDH1, PRKAA1, EYA1, DOCK3, GNAI2, MYD88, DICER1, LLGL1, MGST2, MAGEA2, HOXA1, BBC3, NR3C2, EP300, STAT1, SMAD7, BUB1, TLR4, DRD1, BMPR2, MEF2C, FOXG1, PLAUR, PDGFA, PROP1, LGALS9, SPRY4, PEA15, ZNF652, CHUK, SYK, TAF9B, BTRC, PTPRO, MAP3K14, CTNNB1, NBN, CIT, MAP3K9, LGR4, NR1I2, ITGA5, ZBTB4, SFRP4, HNF4A, TCEAL1, CPEB4, BTK, FOXQ1, CDK8, RUNX2, CDC7, CRIP2, FOSL1, ZNF611, ADCY6, INPP5D, CDH2, DR1, ITIH5, CBL, FGFR2, ARF4, PLXNB1, HDAC6, BMPR1A, ADAR, TRADD, TET1, KCNH2, KLF13, ILK, TCL1A, RAB1B, DAPK1, TCF7L1, TRAF6, TACSTD2, CDK2, SREBF1, PDGFB, TSPAN1, PPARG, NET1, ARID1A, TNFRSF10B, BCAR1, UHRF1, NKX3-1, NCOR1, METTL3, MSH3, NRF1, COX18, CD44, NCAM1, PIK3CG, RB1, PTGER4, FZD5, CREG1, IFT38, KDM3A, NR1H4, NFAT5, NOD2, FCGR2B, CLTC, ABCA1, ZNF561, PPIB, PTK2, TNK2, TP73, ARHGEF2, GNAI1, MAP2K3, ILF2, GATA3, NFKBIB, CSNK1A1, EZH2, PIK3CA, ARHGAP5, PPARGC1A, SLC1A1, ABL1, GSTP1, LPL, HDAC4, NTF3, S1PR1, IL18, NKD1, PIEZO1, CTBP1, HDAC1, MAP3K1, EI24, PITX1, AMOT, SAMHD1, SUZ12, HIF1A, SIX2, BCL6, MAP3K5, BIRC5, NODAL, RFX6, FOS, ZNF513, IL6, AGPAT2, NUMB, RARB, FGG, TNFSF11, SOX7, ANXA1, TICAM2, ITGB1, SCAI, PEBP1, ACTR2, BMP7, PDLIM7, PTCH1, CDKN2C, DEDD

Column: mmc5.xlsx-TotalGO-Unnamed_244
Caption: Multimedia component 5
Genes (274): MEF2D, CTHRC1, PTCH1, EZH2, KCNN4, NCOR1, COMMD1, MSMO1, JARID2, JAK1, RASGRP1, SATB1, CD24, OXTR, MMP9, AIP, STAT3, FGFR3, ANXA2, GNAI1, THRB, SFRP2, SOD3, POU4F2, SMAD1, STAT5B, CPEB4, HNF4A, MCAM, TFEB, INSIG1, HNRNPD, CDH2, GLI3, PAM, CASP3, MCM2, PLK1, STC2, GAS1, HMGB1, TBXT, RERE, NFATC3, MRGPRF, ZEB1, YWHAZ, FADD, IL6R, SNX6, BMF, LATS2, ZNF493, SETD2, SOD1, JMY, PICALM, RHEB, RAB13, DNAJA4, IRS2, REL, LRP6, FOXN3, MAP2K3, DEFB1, PKNOX1, PIK3CG, IRF4, STAT5A, PKN2, GRB10, CREB5, ZNF217, MYO10, FGB, NPAT, SET, BBC3, FOSL1, MAPK9, CEMIP2, MAP2K1, JAK3, HMGA2, RPS7, FMR1, RET, IMPDH2, CPT1A, NTN4, HOXB3, FOXO3, TRIM24, RAN, ERBB3, PDLIM5, HMGCR, CDC14A, GDF5, TRADD, FGF7, IRF5, DPYSL2, PRKACB, CCL20, CASP8, ARNT, COPS5, CXCR4, ZFYVE9, PAX6, SMAD4, PSMD9, BMAL1, GCFC2, METTL3, GPNMB, ERBIN, ARHGEF2, ROCK1, RAC1, COXFA4, TP73, RUNX2, IL12A, STAT6, TCF21, CCNG1, TXNIP, SLC31A1, S100A9, HOXA1, CXCL10, PDGFA, SYK, NTRK2, NPNT, GJA1, IER2, PTPN2, FCGR2B, PHLPP1, SOCS6, CDKN1C, NSD3, GRB2, GNAI2, TRIM8, PTEN, CYC1, HIPK3, FHIT, RASSF2, TGIF1, TAF9B, PTK2B, JAK2, COX18, ERCC2, TGFA, TSPYL2, ESRRA, MBNL2, SMAD5, RASA1, PTP4A1, WEE1, NET1, PRPS1, HDAC8, CYP7A1, SKI, BTK, TTF1, CDKN2B, CCNE2, MITF, RXRA, MAPK8, ITGA6, ANG, MTTP, SMAD2, NR4A3, PRDX3, MECP2, NFKBIB, MSC, LGR4, EFNA3, TGFBI, SRF, MEF2A, ISCU, CDK2, RARB, HDGF, EHD2, SRC, TIMP3, ARF4, TBK1, DUSP10, PA2G4, FASN, CACNB3, CHEK1, WNT1, KLF4, IL17A, CBL, SOX7, ABL1, HRAS, AKT1, CEBPB, MASTL, MEN1, ING5, TAX1BP1, HOXA9, PTGS2, FGFR1, TNF, FOXG1, RHOA, LOXL2, INTS6, DNMT1, CSF1, CRIM1, NAIP, DNMT3B, ATG4A, FOXO1, GATA6, FGF8, ITCH, IGF1, MYB, ADAM9, BMPR1B, CDC42, RAB1A, LIMK1, APAF1, ERBB4, CCNT1, VEGFC, AGPAT2, RBL1, BCL2L1, MYC, GATA3, E2F3, ITPR1, DUSP2, CSNK1A1, PURA, N4BP1, IL6, VEGFA, LEF1, IL10, CAPRIN1, AMFR, KDM3A, PPM1A, PRKCD, ATG4D, WNT4, ZAP70, FAM177A1

Column: mmc5.xlsx-TotalGO-Unnamed_245
Caption: Multimedia component 5
Genes (274): FBXW7, FASTK, PRP4K, FGFR2, STK4, ABL1, CYP7B1, ESR1, STC2, PIK3CD, SP7, NR4A3, BMP1, IRF2, PIK3R3, GAS1, CDH2, PDIA3, SMC1A, ROCK1, ANK3, HOXA9, KLF13, SOCS1, FOXO3, PRKCE, MAPK9, MTOR, KDM4A, HOXB3, SLC11A2, TRAF4, DAPK1, HNRNPD, PTP4A1, P4HB, TCF3, ATR, INHBB, ITGB1, TFF1, GATA3, ID1, RAD51, PPARA, FGA, NOX4, TNFAIP3, PTPN1, CTNNB1, GSK3B, DNMT1, FOXP1, FUT4, NR1H4, FOSL1, SPRY3, LCOR, ERCC8, ISCU, ARID1A, BMPR1A, ILF2, PTK2, IGF2BP1, CAV1, CLCN3, KLHL5, DAB2, PRPS1, ADCY6, DAPK3, PKIA, PRDX6, HSF2, AXIN2, RXRA, BMP6, CYLD, ACTB, FGF7, KIT, CLDN1, SPAG9, MAPK7, NR1H3, MSMO1, EGFR, NOTCH1, TNFSF13B, TGM2, GATA6, MAP2K3, PCGF2, CCND3, YY1, MORC3, RAB1A, PDCD4, SIRPA, HNRNPA1, CLOCK, CALCR, SPRED1, JAK1, S1PR1, MECOM, MT-CO2, ERBB3, MTPN, ESR2, BID, TGFBR2, HPSE, ATM, SETDB1, VCAN, FGG, ACSL1, IL6R, INPP5D, AKT2, HMGA1, EGF, FOS, COPS5, STMN1, ANXA2, TCF7, MYB, AGPAT2, TERT, SIAH1, BMF, E2F3, DDR1, SCO2, PTPRO, PSME3, NTF3, PSAP, DNM1L, CSNK1A1, RAB23, PURA, PER1, RB1, ATG4C, ITGB3, NAIP, KCNH2, INPP5A, SAP30L, NF1, SMAD3, LRRFIP1, PPP1CC, SKI, HNF4A, YBX1, PRKAA1, SOX6, CXCR4, FADD, NBN, IMPDH1, PRKCZ, ETS1, AR, E2F1, RUNX1, GPC5, SRC, EIF4E, METTL3, TFEB, BAX, ARPC5, SAPCD2, PDLIM7, GCSAM, FASLG, SOCS3, ATF6, DGUOK, GPD1, SERPINB5, AXL, DOCK4, DMD, PIK3R1, SNAI3, NR2E1, MYADM, ING5, JARID2, NPC1, FCGR2B, SMAD4, SLC6A3, BCL11A, BMPR2, TFAP2A, NAV3, CDKN2A, PIK3CB, RAB18, PTEN, RASA1, ALOX5, IDH1, UBR5, DAXX, BCL2, CHEK1, WWP1, PDE4B, FAS, TNK2, SNAI2, IGF1R, HDAC6, ARFIP1, CDK6, SHC1, FOXM1, MASTL, GNAI2, CCNL1, SOX2, RET, NCOA1, FGFR1, MEF2C, NKX3-1, RBFOX2, ACVR1B, MCAM, BUB1, CCN1, PPARG, CXCL12, PCBP1, NTRK2, VLDLR, GNA13, LEF1, JUNB, DNMT3B, S100A8, MET, NCOA3, TRAF3, TRAF6, SIX2, ANO1, NFKBIB, TGFB2, JAK3, MCM3, TGIF2, MAP2K7, RUNX2, PATZ1, IRS2, FOXN3, MYC, ATF4, ACSL4, DICER1, FKBP1B, MGMT, EDN1, CD40

Column: mmc5.xlsx-TotalGO-Unnamed_246
Caption: Multimedia component 5
Genes (266): CXCL8, YAP1, ARHGAP26, BTG2, PDLIM7, YWHAG, BMP2, BNIP3, BRD7, CRTC1, PTPRO, MFAP4, IGFBP3, JAK2, RET, DNMT3B, CASP3, SCO2, CCR6, NRF1, CXCR6, CLCN3, FKBP5, MAGI2, SMAD4, MGMT, MAPK3, IQGAP1, MEN1, PAK1, SLC2A1, FOS, CDH5, SSX2IP, CLTC, GRB2, ILK, CCNE2, UBR5, JAK3, DDAH1, PBX1, ACVR1B, TAF9B, TAX1BP1, TP53BP2, XRCC5, MSLN, ENG, ANLN, DAB2, NOTCH1, PICALM, ALK, TP53, RHEB, ITCH, MECP2, DNM1L, SMAD1, CD44, PROX1, PRKAA1, TP53INP1, THRB, APOA5, GATA6, ABL2, TNIP2, ZNF513, NLK, DOCK1, IRS1, HSPA4, RCOR1, IFNB1, MYB, IRF5, TBXA2R, BCL2L1, ERBIN, SHC1, ADAM12, MEF2D, WWC1, KIT, KLF13, PTPN1, NTRK3, JAK1, ETS2, SOX2, SMC1A, DKK1, NEO1, ANXA2, E2F2, ACTG1, PRDX1, PLS1, SIAH1, EGF, FOXO3, IL12A, HDAC2, TGFB2, ADAMTS9, ECM1, MSH3, TERT, RASGRP1, BIRC5, PRDX6, REST, NOD2, PDGFB, ESR2, FOXP3, YWHAZ, BRCA2, IGF1R, FGFR1, FZD6, RPL11, THSD7A, SMARCA4, CREB1, TPM1, HIF1AN, LEF1, YBX1, IRF9, HMGB1, CDK2, SREBF1, TF, CDC7, DACT3, PKIA, NEFL, BRCA1, SMAD3, RNF123, TGFBR2, DNMT1, SRGAP2, DDR1, IL10, CCN2, KCNH1, ITGA5, ARF4, TYMS, PAX6, MUC1, ATP5F1B, MAP2K1, S100A9, HSPG2, RAX, GSK3B, RHOA, COL3A1, PRKDC, CEBPB, SIRT7, CPT1A, PRKCZ, TRAF7, HOXA9, DEDD, RERE, HTR2C, ITGA6, IGF2, ROBO1, BCL2, AXL, EDN1, MAP3K5, COL5A1, GSTP1, DMD, TGFA, FBXO31, PIK3CB, MAP3K14, TXNIP, RB1, PAX8, ZNF652, PCGF2, FLOT1, NET1, RAC1, NR2E1, ZNF561, GJA1, ABL1, ELF5, IKBKB, APAF1, RBL1, SATB2, MBNL2, PLAU, TRIM24, DNMT3A, CASP8, PITX1, GRM4, TCF3, MAP2K7, PRDX3, POU4F2, SLIT3, CXCL10, ABCA1, CDK3, SFPQ, NLRC5, MMP1, AGPAT2, BTK, TBC1D9, ONECUT2, SNX6, TMED7, WNT4, RORA, PRKACB, GNAI1, STK11, SIVA1, ARNT, CASR, RELA, CBLB, PTX3, STAT5B, ACTR2, MPL, SDC4, RASSF2, LPL, MITF, YES1, INPP5J, SPRED1, LATS2, TOPORS, SLC26A3, STK40, PTPN11, TGIF1, NFIA, S100B, BMPR1A, EGLN1, HNRNPD, MTA2, COL5A2, CDK1, RAD21, AKT1, SPRY2

Column: mmc5.xlsx-TotalGO-Unnamed_247
Caption: Multimedia component 5
Genes (274): LAMC2, BCL11A, STMN1, STK4, SRCIN1, CLDN1, KDM3A, HDGF, NTF3, BMP6, IL1B, MAPK3, SMAD1, ITPR1, SHC1, OSTF1, HNRNPA1, PIK3C2B, BMP2, NPAS3, LIN7C, TRAK1, HOXA9, USP14, NSD3, WNT4, TNF, DRD1, PRKCH, EMSY, LIN28B, IQGAP1, COPS6, TP53INP1, AKT2, TRIM8, BECN1, TJP1, GFRA3, PKD1, CPEB3, TNFAIP3, MALT1, ATG4D, HIPK3, EP300, MYO1D, ARF4, CASR, MAPK8, ERBB4, SNAI2, SOCS3, IL18, ARID2, AGO1, ELMO2, CPEB2, TNFSF13, CARD10, PRKAR1A, HK2, NBN, HLA-G, HNF4A, CDKN1A, METTL3, DLC1, RTN4, SPDEF, PRPS1, RAD51, TAF10, MAP2K1, RBAK, ERBB2, TNFSF11, TSPAN14, WNT1, PSME3, MN1, HNRNPK, ATF3, SETDB1, FGF7, ERBB3, DAPK3, DICER1, FGFR1, RHOA, CDK6, MEF2C, MAPK9, PIKFYVE, BCAR1, TGIF2, BAX, POU4F2, NTRK3, LOXL2, FASN, ANXA1, YY1, MYB, FADD, MTOR, YOD1, PDGFC, CDC25A, PRKCE, JAK2, NKD1, TLE4, PIK3CG, LGALS9, SPRED2, ITGB1, SOCS2, HIF1AN, HMGB2, NAA10, SRGAP2, SRGAP1, BNIP2, RAC1, UHRF1, ATR, FOSL1, TRIM68, CBX4, PITX1, ESR1, FAS, CASP3, TCEAL1, OXTR, ESR2, RORA, MYCN, COL5A2, CCNT2, HMGB1, GNA13, PRKD1, TP63, PBRM1, BRCA1, CBR4, KDM2A, EIF4G1, PPM1D, BCL2, DNMT3B, MRPS27, HUWE1, HAS2, IL17RB, TPM1, PSIP1, MITF, PTK2, TICAM2, PTPN2, ILK, ELF4, DVL1, SOX2, SGPL1, PRKCZ, CCR1, PIK3R1, DHFR, EN2, CCL5, NPAT, ZFP36, SOD2, PRMT5, JAK1, CDH5, TDG, PROX1, MAP3K5, WNT3A, ADRB1, TIMP2, PCDH9, TET3, AR, MEIS1, POMC, ETS2, IRF5, YBX1, FKBP5, FLOT1, PAX6, IL17A, PEA15, SPHK1, GPS1, NFATC3, EGLN1, BMP1, TFEB, FOXO1, IFI27, PRKDC, EGF, PTEN, COL4A2, TGM2, AMOT, YES1, RAB1A, SP1, ARHGAP12, STK11, ABL2, CCNE1, PPP1CC, RERE, CPEB4, SMAD4, CDC7, VIM, CRKL, IFNB1, CASP8, SOCS1, JPH2, RXRA, XIAP, IGF2, THSD7A, IRF2, TAB2, IGF1, PAK2, TGFBR2, ILF2, MSC, ING4, EXOSC2, CSNK1A1, CYP7A1, ERCC2, MAP3K12, CAPRIN1, IKBKB, CXCR4, MEF2A, ABL1, HDAC2, NPNT, MAPK7, KBTBD2, AKT1, PTP4A3, RAB1B, MCL1, PRDM1, SEL1L, UBE2N, TP53, DKK3, DOCK3, RNF43, MEOX2, INPP5D, TGFBR1, MTA1, SFPQ, TRIM71
